Source: Rummagene, which extracts columns of genes from supplementary tables. Genes are given as human symbols even where the study used another organism, and not in the table's order.

Genes (6): SIRT6, SIRT5, SIRT4, SIRT3, SIRT7, SIRT2
Column: aging-17-206236-s002.pdf-0-SIRT1

Genes (137): MAX, TRIM28, ELK1, TBL1XR1, KDM4A, CEBPB, BCL3, RELA, RUNX3, STAT5A, SPI1, KDM1A, NFATC1, POU2F2, BRCA1, FOS, JUND, ZMIZ1, HMGN3, NELFE, FOXM1, NRF1, SUPT20H, FLI1, THAP1, NR2F2, ELF1, ZNF384, MAFF, MAZ, HDAC1, BCL11A, CHD2, CTCF, STAT1, NSD2, HNF4A, HDAC2, SP4, SAP30, MBD4, TAF1, PHF8, FOXP2, MYC, NFYA, RBBP5, SIX5, EGR1, REST, IRF3, CCNT2, ZEB1, TAL1, CTBP2, H2AZ1, TAF7, NANOG, ELK4, NR3C1, JUN, SP2, ZBTB33, CHD4, STAT3, TCF3, TCF7L2, CUX1, ZNF143, EP300, CBX3, BACH1, NFYB, NFIC, IRF4, GATA3, EZH2, SMARCB1, BATF, KAT2A, HDAC6, KAT2B, UBTF, YY1, TBP, SUZ12, BHLHE40, MXI1, PML, POLR2A, GABPA, HNF4G, SP1, RCOR1, ZBTB7A, PAX5, KDM5A, IRF1, MYBL2, SIN3A, MYOG, CHD7, TCF12, FOSL2, HCFC1, TFAP2A, USF2, ZNF217, E2F4, SMC3, ZKSCAN1, SIRT6, GTF2F1, CEBPD, CHD1, ETS1, TFAP2C, RAD21, ZC3H11A, ZNF263, WRNIP1, SRF, ARID3A, PBX3, TEAD4, USF1, SETDB1, MAFK, EBF1, BCLAF1, RFX5, GTF3C2, GTF2B, KDM5B, E2F6, MTA3, CREB1
Column: aging-17-206236-s004.xlsx-NMNAT1-Unnamed_1

Genes (109): E2F6, POLR2A, NRF1, ZKSCAN1, ELK1, HDAC6, SP1, CTCF, KDM5A, NSD2, RAD21, REST, MAZ, FOXA1, HMGN3, STAT5A, SP4, GATA2, SMC3, PAX5, BHLHE40, STAT1, CUX1, STAT3, MAFK, NFIC, HDAC2, RCOR1, CHD1, MYOG, KAT2A, ZNF143, NELFE, ATF1, BCL3, MAFF, TCF12, ZBTB7A, YY1, FOXA2, ZC3H11A, FOS, UBTF, ELF1, CCNT2, MAX, JUN, USF1, RBBP5, ATF3, TEAD4, TAL1, H2AZ1, PML, SIX5, GATA1, ZNF263, MYBL2, IRF1, WRNIP1, BCLAF1, SIRT6, CBX3, TAF1, HDAC1, RUNX3, ZNF384, FOXP2, POU2F2, EGR1, SIN3A, ZNF274, TBL1XR1, NFYB, E2F4, MYB, NR2F2, MYC, BACH1, ETS1, GTF2B, SAP30, CHD7, PHF8, ZBTB33, GTF2F1, IRF3, CEBPB, CEBPD, NFYA, CREB1, KDM5B, BRCA1, CHD2, EP300, TRIM28, JUND, MXI1, SETDB1, RFX5, SRF, TBP, EZH2, MTA3, KDM4A, ZMIZ1, CTBP2, GABPA, HCFC1
Column: aging-17-206236-s004.xlsx-WRN-ARID3A

Genes (73): GATA2, TBL1XR1, HDAC1, IRF1, HDAC2, ZMIZ1, RBBP5, TEAD4, SMC3, YY1, CHD7, KDM4A, HMGN3, CCNT2, CBX3, SIRT6, MAX, ATF3, TCF12, MXI1, H2AZ1, RFX5, MAFF, ELF1, EP300, GTF3C2, MYOG, NELFE, RNF2, PML, KDM5B, RAD21, NR2F2, CTCFL, E2F6, CHD2, USF1, BHLHE40, EZH2, JUND, USF2, MYC, HCFC1, PHF8, GTF2F1, TBP, TAF1, CTCF, ZBTB7A, MAZ, HDAC6, CHD4, RCOR1, SAP30, SIN3A, MAFK, UBTF, ZNF384, KDM1A, SMARCB1, BACH1, ZC3H11A, JUN, REST, ETS1, EBF1, SPI1, TCF3, ZNF143, POLR2A, GATA1, CHD1, EGR1
Column: aging-17-206236-s004.xlsx-NMNAT3-ARID3A

Genes (52): ZNF143, BACH1, MAX, RAD21, CHD1, MYC, SUZ12, GATA2, RBBP5, SAP30, CTCF, TCF12, KDM4A, CEBPB, BCL3, CHD7, SMC3, MYOG, REST, POLR2A, CREB1, TEAD4, TCF7L2, SP4, KDM5B, JUND, TBP, GABPA, H2AZ1, GTF2F1, EGR1, GATA3, MAZ, PHF8, EZH2, TAF1, BHLHE40, CHD2, JUN, KDM5A, HDAC2, ZNF263, RCOR1, USF2, YY1, USF1, E2F6, MXI1, HDAC6, SIN3A, TAL1, EP300
Column: aging-17-206236-s004.xlsx-NMNAT2-ATF2

Genes (146): EZH2, NFIC, MYOG, GATA3, PAX5, ZBTB33, SP2, EGR1, YY1, TCF7L2, STAT5A, REST, NSD2, PBX3, RELA, FOXA1, MAFK, USF2, MAFF, BACH1, TBL1XR1, NELFE, CREB1, MBD4, POLR2A, ZNF143, ELF1, FOXA2, TAF7, SMC3, TEAD4, TCF3, JUND, CCNT2, SIX5, EBF1, TCF12, TAL1, USF1, IRF3, CBX3, RFX5, ZKSCAN1, KAT2A, MYC, E2F4, THAP1, GATA1, PML, ATF3, ATF1, ETS1, BCLAF1, ELK1, NR2F2, HDAC2, NFYA, HNF4A, FLI1, RBBP5, BATF, MXI1, SMARCB1, POU2F2, NANOG, CEBPD, KDM5B, SUPT20H, MAZ, SAP30, BRCA1, ZEB1, ZNF384, HNF4G, EP300, SUZ12, IRF1, SPI1, GATA2, CUX1, CEBPB, GTF3C2, MAX, HMGN3, GABPA, CHD1, FOXM1, PHF8, RAD21, CHD2, CHD4, HCFC1, GTF2B, TFAP2A, KDM5A, TBP, ZNF217, MYBL2, TRIM28, FOS, TAF1, SIN3A, MTA3, H2AZ1, BCL11A, ZNF263, SRF, ZNF274, STAT1, CHD7, ZMIZ1, KDM1A, IRF4, NFATC1, MYB, TFAP2C, BCL3, SETDB1, ZBTB7A, FOSL2, ATF2, ZC3H11A, JUN, KAT2B, ELK4, CTBP2, NFYB, HDAC6, WRNIP1, SIRT6, KDM4A, SP4, RCOR1, SP1, STAT3, UBTF, FOXP2, NR3C1, NRF1, BHLHE40, CTCF, GTF2F1, RUNX3, ARID3A, HDAC1, E2F6
Column: aging-17-206236-s004.xlsx-Venn_NMNAT1vsWRN-Unnamed_2

Genes (115): RFX5, STAT3, MYBL2, TBP, YY1, UBTF, RBBP5, ELF1, TAF1, EP300, ZNF263, GATA3, E2F6, RUNX3, KDM5B, CCNT2, NFYB, USF1, MYB, KAT2A, NELFE, SMC3, NRF1, HDAC1, ZC3H11A, ATF3, STAT5A, MYOG, HMGN3, POU2F2, NFYA, JUND, ATF2, ZBTB33, CTBP2, FOXA2, CHD2, HDAC6, SRF, ZNF274, CBX3, FOS, BACH1, MXI1, H2AZ1, MAFF, BHLHE40, BCL3, MTA3, CHD7, ZNF143, ETS1, BRCA1, MYC, NR2F2, REST, ZKSCAN1, EZH2, MAZ, NFIC, E2F4, GTF2B, SAP30, USF2, GTF2F1, SP1, CREB1, ZNF384, CEBPB, SIN3A, CTCF, GABPA, WRNIP1, RAD21, TCF12, JUN, MAFK, RCOR1, PHF8, GATA1, POLR2A, CHD1, IRF1, HDAC2, PML, SIRT6, SETDB1, HCFC1, TEAD4, ATF1, SIX5, CEBPD, TCF7L2, TBL1XR1, IRF3, ZBTB7A, STAT1, ELK1, FOXA1, GATA2, KDM5A, CUX1, ZMIZ1, KDM4A, MAX, SP4, PAX5, FOXP2, ARID3A, SUZ12, NSD2, EGR1, TRIM28, TAL1, BCLAF1
Column: aging-17-206236-s004.xlsx-Venn_NMNAT2vsWRN-elements

Genes (120): BCLAF1, MYB, SIN3A, TBL1XR1, HCFC1, SMARCB1, BRCA1, TEAD4, MYOG, HDAC1, YY1, ZNF274, ARID3A, CHD4, NRF1, USF2, RAD21, CEBPD, NFYA, BCL3, H2AZ1, ZBTB7A, RNF2, GATA1, STAT3, SP4, GTF3C2, TBP, CHD1, CUX1, PML, RCOR1, ZKSCAN1, JUN, MAFF, TCF3, STAT5A, FOXA2, CHD7, SETDB1, SAP30, ZMIZ1, ETS1, CHD2, CREB1, E2F4, MAX, MYC, ATF1, USF1, FOS, CEBPB, RFX5, IRF1, MAFK, NELFE, PHF8, SRF, NFIC, GABPA, REST, RUNX3, ZNF384, GATA2, UBTF, MAZ, TAL1, CTCFL, ZC3H11A, SP1, KDM5B, SIRT6, ZNF263, GTF2F1, FOXA1, WRNIP1, NFYB, KAT2A, MTA3, KDM4A, CTBP2, EZH2, GTF2B, JUND, CTCF, HMGN3, PAX5, ELK1, KDM1A, SPI1, BACH1, E2F6, ATF3, EP300, POLR2A, TCF12, SIX5, KDM5A, TRIM28, MYBL2, CCNT2, POU2F2, FOXP2, EGR1, NSD2, SMC3, ZNF143, ELF1, ZBTB33, TAF1, EBF1, IRF3, RBBP5, STAT1, HDAC6, CBX3, MXI1, HDAC2, BHLHE40, NR2F2
Column: aging-17-206236-s004.xlsx-Venn_NMNAT3vsWRN-Unnamed_2

Genes (144): STAT5A, FOS, MAFF, MAZ, TAF1, TCF3, KAT2B, HDAC6, ETS1, BATF, ARID3A, ATF1, SUZ12, ELK1, SIRT6, SAP30, SIX5, PBX3, SP4, CHD2, H2AZ1, BHLHE40, HMGN3, CTCF, NRF1, CBX3, TFAP2A, NFYB, EBF1, ATF2, MYC, MAX, CHD7, CREB1, EP300, TBP, GATA2, PHF8, TCF7L2, HNF4A, KDM5B, TFAP2C, KDM1A, RELA, RNF2, E2F6, HDAC1, TCF12, SMC3, GTF2B, CTBP2, NR2F2, MTA3, ZBTB33, BCL11A, POU2F2, NR3C1, RUNX3, PAX5, ZC3H11A, NFIC, MAFK, CEBPB, RBBP5, TAF7, ELK4, CTCFL, NSD2, KAT2A, ELF1, MYBL2, SP1, ZNF143, BRCA1, SP2, FOXP2, JUND, KDM4A, USF1, RAD21, RFX5, CHD1, EGR1, USF2, STAT3, GATA1, SRF, SPI1, POLR2A, CHD4, GATA3, IRF3, TEAD4, JUN, ZEB1, CEBPD, FOSL2, E2F4, FOXM1, GTF2F1, CUX1, NFYA, TBL1XR1, FLI1, NANOG, MYOG, MBD4, CCNT2, UBTF, SMARCB1, TAL1, BACH1, ZNF217, STAT1, HDAC2, GTF3C2, WRNIP1, HCFC1, TRIM28, GABPA, ZNF384, SETDB1, RCOR1, EZH2, ATF3, HNF4G, NFATC1, SIN3A, KDM5A, ZMIZ1, PML, ZBTB7A, BCL3, REST, ZKSCAN1, IRF1, BCLAF1, YY1, MXI1, NELFE, ZNF263, SUPT20H, THAP1, IRF4
Column: aging-17-206236-s004.xlsx-Venn_all_NMNATs-elements

Genes (148): TCF12, KDM4A, BACH1, ELK1, KDM5B, MAZ, CTCF, SP1, RCOR1, ZNF384, YY1, SUZ12, SRF, NFYB, HDAC1, CEBPD, RNF2, TFAP2C, TAF1, SETDB1, E2F4, RUNX3, EP300, RELA, GABPA, BCL3, TRIM28, MYC, MYBL2, H2AZ1, SIRT6, SMC3, ZNF217, MTA3, IRF4, TBL1XR1, NR2F2, MYB, CTBP2, TAL1, BHLHE40, ETS1, NELFE, ZC3H11A, NRF1, ELK4, FOXM1, PHF8, GTF2B, ZMIZ1, BRCA1, CCNT2, HCFC1, ELF1, CHD1, THAP1, NANOG, SP2, MAFF, JUND, MBD4, IRF3, ZKSCAN1, IRF1, ARID3A, CTCFL, MAX, RFX5, NR3C1, KDM5A, ZBTB7A, GATA1, SAP30, SMARCB1, SPI1, TCF7L2, FLI1, BCLAF1, NFIC, FOXA1, TCF3, FOXA2, RAD21, KAT2B, STAT1, KDM1A, JUN, BCL11A, ZNF263, RBBP5, REST, TEAD4, EZH2, ZEB1, STAT3, CREB1, PML, STAT5A, EBF1, ZNF143, TBP, GATA3, EGR1, ZNF274, CUX1, TAF7, HDAC6, SIX5, CBX3, UBTF, CHD7, TFAP2A, E2F6, SUPT20H, HNF4G, SIN3A, KAT2A, ATF3, CEBPB, PBX3, CHD4, POU2F2, ATF2, HDAC2, ATF1, POLR2A, HMGN3, GATA2, GTF3C2, WRNIP1, SP4, MXI1, USF2, ZBTB33, FOSL2, NFYA, HNF4A, USF1, CHD2, FOS, PAX5, NFATC1, MYOG, NSD2, FOXP2, BATF, GTF2F1, MAFK
Column: aging-17-206236-s004.xlsx-Venn_1_3_WRN-Unnamed_2; aging-17-206236-s004.xlsx-Venn_all-elements

Paper: PMC12074813
